Paper: PMC6125194
Source: Rummagene, which extracts columns of genes from supplementary tables. Genes are given as human symbols even where the study used another organism, and not in the table's order.

Column: v1.xml-Table_1-Unnamed_1
Genes (16): SYNE2, SLFN14, LANCL2, UPK1B, RHBDL2, DALRD3, CELF2, AP2B1, HSPBP1, FNDC7, SNURF, GJA9, RAB26, PLSCR4, ZNF665, WFDC11
